Paper: PMC3495028
Source: Rummagene, which extracts columns of genes from supplementary tables. Genes are given as human symbols even where the study used another organism, and not in the table's order.

Column: 1750-1172-7-52-S2.xlsx-Feuil1-Unnamed_3
Caption: (**2**)  Additional file 2List of founder mutations shared with other North African and Middle Eastern countries. Detailed list of founder and likely founder mutations in Tunisia and others populations from North Africa and Middle East are available in a comprehensive table. Precise geographic distributions in the country and ethnic groups are indicated when possible  Click here for file
Genes (41): CUL7 AAAS RPE65 LRRK2 FMR1 RFXANK MEFV SLC26A4 AGXT TTPA SMPD1 CYP21A2 PRNP TMEM126A HBB SPTA1 COL7A1 AURKC CHRNE ATM SGCG GJB2 AMN SPG11 G6PD CDKN2A XPA HFE XPC MUTYH PAH GBA1 IDUA CSTB ATP6V1B1 GNE UGT1A1 DGUOK G6PC1 GAN CA2

Column: 1750-1172-7-52-S3.xlsx-Feuil1-Unnamed_3
Caption: (**3**)  Additional file 3List of diseases with both Tunisian specific and shared founder mutations. Diseases with both Tunisian and shared mutations are available in a comprehensive table  Click here for file
Genes (9): BRCA1 ITGB2 GUCY2D AGL BRCA2 CFTR SGSH SLURP1 CYP11B1

Column: 1750-1172-7-52-S1.xlsx-Feuil1-Unnamed_3
Caption: (**1**)  Additional file 1List of Tunisian specific founder mutations. List of Tunisian specific founder and likely founder mutations. Precise geographic distributions in the country and ethnic groups are indicated when available  Click here for file
Genes (22): FKRP TMEM216 FANCA GDAP1 TAT LMAN1 ZNF469 HGSNAT GP1BB NAGLU PRSS56 ZFYVE26 ARSA LRTOMT ABHD5 F13A1 TTC8 LDLR GALNS SLC39A4 TACSTD2 BBS2
